Paper: PMC7776958
Source: Rummagene, which extracts columns of genes from supplementary tables. Genes are given as human symbols even where the study used another organism, and not in the table's order.

Column: main.nxml--Sample_ID
Caption: diabetic subjects and the controls were 280 (SD 58) and 343 (SD 82), respectively (**Table 1**)  Summary of the sequences analysis and bacterial diversity indices: observed richness (OTUs), richness estimates (Chao1) within faecal samples of T2DM patients (D1-D7) and controls (C1–C7)D1D2D3D4D5D6D7C1C2C3C4C5C6C7
Genes (10): C2, ACKR2, DIO3, C6, C4A, C5, MAB21L3, C7, C3, DIO2
